Paper: PMC9845936
Gene lists read by software from the paper's tables and supplementary files (Rummagene). Names were converted to human gene symbols, whatever the organism studied; row order is not kept.

Column: Data_Sheet_1.docx-0-Antigen
Caption: addressin (PNAd), anti-CD138, anti-B-cell lymphoma 6 (BCL6), and anti-activation-induced cytidine deaminase (AID) antibodies (21). **Supplementary Table 1**  Click here for additional data file
Genes (7): AICDA, BCL6, LAMP3, FCER2, CD4, CD8A, SDC1
